Paper: PMC3577488
Gene lists read by software from the paper's tables and supplementary files (Rummagene). Names were converted to human gene symbols, whatever the organism studied; row order is not kept.

Column: 1471-2164-13-149-S1.docx-0-Gene_alias
Caption: matched our annotated contigs with 329 candidate genes for high-elevation [5] and climatic adaptations [2**1**]  Additional file 1: Table S1Description of candidate genes associated with hypoxia1 and climatic adaptation2 found from BLASTed contigs of the parrotbill transcriptome. Table S2. Description of candidate genes associated with hypoxia and climatic adaptation by searching GO terms from annotated contigs of the parrotbill transcriptome  Click here for file
Genes (69): CDKN1A PDE5A BNIP3 ANGPTL4 UBQLN1 JAG2 HMOX2 IFNG SOD3 TXN GPX1 ATG5 HSD11B2 NGB KCNA5 EPHX2 ADRB2 ATP1B1 ADORA2A EDNRB ADORA1 PPARA PRKAA1 XRCC1 LPA SMAD4 SOD1 CHRNA4 ADORA2B ERCC3 BCL2L1 TFRC PIK3CD VLDLR TCF7L2 CITED2 SMAD3 ABAT CYGB PTEN HAAO SPR VEGFA GCH1 EDNRA TNF STAT5B ARNT CD38 PIK3R3 VHLL RORB LEPR NOS1 TXN2 ECE1 PSEN2 HBB HSP90AA1 MAPK1 HMOX1 EGFR RORA CAMK2D CYB5R4 CD36 ARNT2 SCNN1G DDIT4
